Paper: PMC11580717
Gene lists read by software from the paper's tables and supplementary files (Rummagene). Names were converted to human gene symbols, whatever the organism studied; row order is not kept.

Column: FSB2-38-e70097-s002.docx-0-Gene
Genes (5): ABCG1 CETP DCD SLC6A15 VEGFC

Column: FSB2-38-e70097-s001.xlsx-Sheet1-Supplemental_data_table_3_List_of_differentially_regulated_genes_-_related_to_Figure_3
Genes (1203): A2M A2ML1 AADACL3 ABCA1 ABCA10 ABCA12 ABCB1 ABCB5 ABCD2 ABCG1 ABCG2 ABHD15 ABHD6 ABI3BP ABLIM3 ACAP3 ACKR1 ACKR4 ACSL5 ACTA2 ACTC1 ACTG2 ADAM22 ADAMDEC1 ADAMTS1 ADAMTS18 ADAMTS2 ADAMTS3 ADAMTS4 ADAMTS5 ADAMTS7 ADAMTS9 ADAMTSL1 ADCY2 ADCYAP1 ADGRB2 ADGRF5 ADGRG2 ADGRG4 ADGRL4 ADIPOQ ADIRF ADORA1 ADRA1A AEBP1 AGAP1 AGPAT2 AGTR1 AHDC1 AHNAK2 AKAP12 ALAS2 ALDH1A2 ALDH1B1 ALDH2 ALDH3A1 ALDH3A2 ALDH4A1 ALDOC ALKAL2 ALOX15B ALOX5AP ALPK2 ALPL ALS2CL AMOT AMPH ANGPT2 ANGPTL5 ANGPTL8 ANKRD1 ANKRD29 ANKRD35 ANKRD50 ANKS1A ANO2 ANO3 ANO9 AOAH AOPEP APCDD1 APLNR APOC1 APOE APOL1 APOL2 APOL3 APOLD1 AQP1 AQP3 AQP5 AQP7 AR ARAP3 ARHGAP15 ARHGAP25 ARHGAP26 ARHGAP32 ARHGAP33 ARHGEF10L ARHGEF3 ARHGEF40 ARL4C ARPP21 ARSI ASPH ASPN ASS1 ATF5 ATG9B ATP10A ATP10B ATP10D ATP13A4 ATP1A2 ATP6V0A4 ATP6V1B1 ATP8A1 B2M B3GNT7 B4GALNT3 BAALC BBOX1 BCAM BCAR1 BCL2A1 BCL3 BCL6B BGN BMAL2 BMP7 BMP8B BMPR1B BMX BNIPL BST2 BTBD6 BTN3A1 BTN3A2 BTN3A3 C14orf132 C16orf89 C19orf12 C19orf33 C1QTNF1 C1QTNF9 C1R C1orf116 C1orf54 C3 C3orf70 C6orf132 C6orf141 CA12 CA6 CA8 CAB39L CACNB1 CACNB2 CADM3 CADPS2 CALB2 CAMK1D CAPG CARD16 CARD8 CASP1 CASP4 CAT CAV1 CAVIN1 CBLN1 CBR3 CCBE1 CCDC141 CCDC146 CCDC178 CCDC186 CCDC3 CCDC80 CCL13 CCL16 CCL28 CCN1 CCR2 CCRL2 CD1D CD24 CD300LG CD4 CD40 CD48 CD93 CDC42BPG CDC42EP3 CDH1 CDH5 CDH6 CDHR1 CDHR4 CDIP1 CDKN1A CDO1 CELSR2 CEMIP CEMIP2 CETP CFAP221 CFAP61 CFI CGN CGNL1 CHIT1 CHN1 CIB2 CIDEC CILK1 CKS1B CLDN1 CLDN4 CLDN5 CLEC14A CLEC1A CLEC3B CLEC4G CLIC2 CLMP CLSTN2 CLSTN3 CMA1 CMPK2 CNKSR1 CNKSR2 CNN1 CNN3 CNR1 CNTFR CNTN1 CNTNAP4 COBL COCH COL14A1 COL17A1 COL21A1 COL4A4 COL7A1 COL8A1 COL8A2 COMP CORO2B CORO6 CPA4 CPD CPN2 CPNE5 CPNE8 CPXM1 CPXM2 CR1 CRACDL CREM CRHBP CRIP1 CRLF1 CRTAC1 CRY2 CRYAB CSMD1 CSPG4 CSRP1 CSRP2 CTNND2 CTSG CX3CL1 CX3CR1 CXCL14 CYB5R2 CYFIP2 CYP19A1 CYP1B1 CYP26B1 CYP4F12 CYP7B1 CYSLTR2 CYTL1 CYYR1 DACT1 DACT2 DAPK1 DBN1 DCD DDAH1 DDX60L DES DHCR24 DHCR7 DHFR DIPK2B DIXDC1 DLL4 DMC1 DMKN DNAJB4 DNASE1L3 DNER DNM1 DNM3 DOC2B DOCK11 DOCK4 DOCK9 DOK1 DPT DPYS DSC3 DSG1 DSP DTX1 DTX3L DTX4 DUOX1 DUOXA1 DYSF DZIP1L EBP ECM1 ECM2 ECSCR EFNA1 EFNB2 EFS EGFL7 EHF EIF4E3 ELANE ELAPOR1 ELF3 ELK3 ELMO1 ELOVL3 EMCN EME1 EMID1 EMP3 ENG ENHO ENO2 ENTPD1 EPB41L4A EPB42 EPHA3 EPHB6 EPN3 EPS8L2 ERBB3 ERG ESAM ESRP1 EVPL EXOC3L1 EXOC6 EXPH5 EXTL1 EZR F2RL3 FADS1 FADS2 FAIM2 FAM107A FAM107B FAM110D FAM124B FAM13C FAM193B FAM20A FAM241A FAM43A FBLN5 FBXL7 FBXO27 FBXO31 FCGR3A FCN1 FCN3 FFAR4 FGF11 FGF7 FGF9 FGFR2 FHL1 FHL5 FILIP1 FLI1 FLNB FLRT2 FLT1 FLT4 FLVCR2 FMNL1 FMO1 FNDC1 FOLH1 FOS FOSB FOXP4 FPR1 FRAS1 FRMD1 FXYD1 FXYD3 FYB2 FZD6 GABRA2 GABRB2 GAL GALNT13 GALNT15 GALNT18 GARRE1 GAS6 GAS7 GATM GBP1 GBP3 GBP4 GBP5 GCH1 GDF10 GDPD5 GFRA2 GGT7 GIMAP1 GIMAP2 GIMAP4 GIMAP6 GIMAP7 GIMAP8 GIPC2 GJA4 GJA5 GJB2 GJC3 GJD3 GLB1L2 GLDN GMFG GNA14 GNAL GNAZ GOLGA8B GPD1 GPER1 GPM6A GPR12 GPR176 GPR4 GPR65 GPR82 GPR85 GPSM2 GPX4 GRAP GRB10 GRIA1 GRIP1 GRK5 GRTP1 GSN GSTM2 GSTO2 GYS2 GZMB H1-2 HABP4 HACD2 HAPLN3 HAS2 HCAR1 HDAC1 HDC HERC6 HEY1 HGF HHEX HIF1A HILPDA HLA-A HLA-B HLA-C HLA-DQB1 HMCN2 HMGA1 HMGCS2 HOMER2 HP HPGD HPGDS HSD11B2 HSD3B7 HSF4 HSPA2 HSPB2 HSPB7 HTR2B HTRA3 HYAL2 HYI ICAM1 ID1 ID3 IDO1 IFFO2 IFI27 IFI44 IFI44L IFI6 IFITM1 IFITM2 IFITM3 IGDCC4 IGFBP4 IGFBP5 IGFBP6 IGSF10 IGSF21 IGSF8 IL10 IL12RB2 IL15 IL16 IL17RE IL18R1 IL1R1 IL20RA IL20RB IL2RA IL32 IL33 IL6 IMPA2 INPP4B INSIG1 INSM1 IRAG2 IRF1 IRF9 IRX6 ISM1 ITGA11 ITGA6 ITGA7 ITGA8 ITGAD ITGB1BP1 ITIH3 ITPR1 IVNS1ABP JAK3 JAML JCAD JUND KATNAL1 KCNAB1 KCNIP2 KCNJ15 KCNMA1 KDR KHDRBS3 KIAA1217 KIF21A KIF21B KIF22 KIF7 KIFC2 KIFC3 KIT KL KLF13 KLF4 KLF5 KLHDC7A KLHL13 KLHL3 KLHL6 KRT1 KRT10 KRT14 KRT15 KRT16 KRT17 KRT19 KRT2 KRT222 KRT23 KRT6A KRT7 KRT77 KRT8 L1CAM LAMA2 LAMA3 LAP3 LAPTM4B LBR LCP2 LDB2 LDLR LENG8 LGALS1 LGALS9 LIF LIFR LILRB4 LIPE LIPG LLGL2 LMCD1 LMNA LMOD1 LOXHD1 LOXL3 LPAR6 LPCAT3 LRATD2 LRCH1 LRFN4 LRP4 LRRC1 LRRC3 LRRC70 LRRN2 LRRN4CL LRRTM2 LRRTM4 LSAMP LSS LTBP4 LTF LURAP1L LXN LY6E LYPD3 LYSMD2 LYVE1 MAB21L1 MAGI2 MAL2 MAMDC2 MAN1C1 MAP1LC3C MAP6 MARCKSL1 MARK1 MAST2 MATN2 MBOAT1 MCF2L MCTP1 MDFI MDFIC MDK MECOM MEDAG MEF2C MELTF MEOX1 MEOX2 MFAP3 MFNG MGAT4A MGST3 MLIP MLXIPL MMD MMRN1 MMRN2 MPDZ MPZL2 MRAP2 MROH2A MRTFB MS4A2 MSC MSH3 MT1A MT1E MT1M MT2A MTHFD1L MTURN MTUS1 MUCL1 MVK MX1 MX2 MYADM MYBL2 MYCN MYCT1 MYEOV MYLIP MYLK MYO1C MYO1E MYO5C MYOC MYOCD MYRIP NALCN NAV2 NDRG2 NECTIN1 NECTIN2 NECTIN4 NEDD9 NETO1 NEURL1B NEURL2 NEXN NFAM1 NFIX NGEF NGFR NHSL3 NID2 NINJ1 NIPAL1 NLRC5 NNAT NNMT NOL3 NOL4L NOSTRIN NOVA1 NOXA1 NPDC1 NPNT NR1H3 NR2F1 NR2F2 NRARP NRCAM NRK NT5E NTM NTN1 NTN4 NTRK3 NTS NUDCD1 NUMBL NXN NXPH3 OAF OAS2 OGN OLFM2 OSBPL10 OSR1 OTOA OTOGL P2RX6 P2RY14 PALD1 PAMR1 PAQR6 PAQR8 PARD3 PARM1 PARP12 PARP14 PARP9 PCBP3 PCBP4 PCDH1 PCDH12 PCDH19 PCDH7 PCDHGA4 PCLO PCNT PCOLCE2 PCSK5 PDCD1LG2 PDE11A PDE2A PDE4B PDE4D PDE5A PDE6G PDE7B PDLIM3 PDPN PDXK PEAR1 PECAM1 PECR PERP PEX11A PEX19 PHACTR3 PHGDH PHKA1 PHKG1 PHLDA3 PHLDB1 PI15 PI16 PIK3R3 PIP PISD PKD1 PKD1L1 PKDCC PKP1 PKP3 PLA1A PLA2G2A PLA2R1 PLAAT3 PLAAT4 PLAAT5 PLAG1 PLAT PLAU PLCB4 PLCD1 PLEK PLEKHG1 PLEKHG4 PLIN1 PLIN4 PLP2 PLSCR1 PLTP PLVAP PLXNA3 PLXNB3 PLXNC1 PML PNLIPRP3 PNMA3 POGLUT1 POSTN PPARGC1A PPDPFL PPIF PPL PPM1L PPP1R14A PPP1R16B PPP1R1A PPP1R3C PREX2 PRG4 PRICKLE1 PRKCD PRKCH PRKG1 PRND PROCR PROM2 PROX1 PRRT2 PRSS23 PSAT1 PSD3 PTCHD4 PTGDS PTPRB PTPRT PTX3 PXN QPRT RAB20 RAB27A RAB27B RAB3C RAC3 RAI14 RAPGEF4 RAPGEF5 RAPGEFL1 RARG RARRES2 RASAL2 RASD1 RASGRP3 RASIP1 RBM20 RBP5 RBP7 RCAN2 REEP2 REEP6 RELN RESF1 RFK RFLNB RFX2 RHBDF2 RHOJ RHOU RIC3 RIT1 RNASE1 RND1 RNF112 RNF145 RNF24 RNF43 ROBO1 ROBO4 RORA RORC RPGR RRAGD RRAS RSAD2 RSPO1 RUNX1 RYR2 S100A10 S100A3 S100A6 S100A9 S1PR1 S1PR3 SAA1 SAA2 SAMD9L SAT1 SBF1 SCAMP5 SCARA5 SCARB1 SCD SCEL SCGB1D2 SCGB2A2 SCIMP SCMH1 SCN1B SCN2A SCN3A SCNN1B SCRN1 SCUBE2 SDC1 SDC2 SDC4 SDR16C5 SEC14L1 SECTM1 SEL1L3 SELE SELENBP1 SEMA3B SEMA3D SEMA3F SEMA5A SEMA6A SEMA6B SERPINA1 SERPINA5 SERPINB9 SERPINE2 SESTD1 SFMBT2 SFN SFRP1 SFXN3 SGCB SGCG SGIP1 SH2D3C SH3BGRL2 SH3RF2 SHANK3 SHE SHTN1 SIAE SIGLEC6 SIGLEC7 SIX1 SLC16A9 SLC17A9 SLC18A2 SLC1A1 SLC22A12 SLC22A3 SLC22A5 SLC25A23 SLC25A33 SLC26A7 SLC2A3 SLC38A4 SLC39A14 SLC40A1 SLC44A2 SLC4A10 SLC4A11 SLC6A15 SLC7A4 SLCO2A1 SLFN11 SLITRK2 SLPI SMAD1 SMAD9 SMIM19 SMOC1 SMPDL3A SMTN SNAI1 SNCA SNCAIP SNTA1 SNTB1 SNX21 SOBP SOCS2 SOCS3 SOD3 SORBS2 SOX10 SOX18 SOX5 SOX7 SP5 SPAG17 SPARCL1 SPEG SPINT1 SPON2 SPRED2 SPRY1 SPSB4 SPTBN2 SPTLC2 SPTSSB SPX SQLE SRCIN1 SREBF2 SSC5D SSPN SSTR1 ST3GAL4 ST6GAL1 STAC STAC2 STC1 STEAP2 STEAP4 STK32B STX11 STX1B SULT1C4 SUSD1 SUSD6 SV2B SYN2 SYNE3 SYT15 SYTL2 TACR1 TACSTD2 TAFA5 TAGLN TAL1 TAMALIN TBC1D30 TBX3 TCEAL9 TCF4 TCIM TCN2 TDRD5 TDRD9 TDRKH TEDC1 TEK TENM3 TES TFAP2A TFCP2L1 TFF3 TFPI TGFBI TGFBR2 TGM2 TGM5 THBS1 THBS2 THBS4 THRB THSD7A THY1 TIE1 TIGAR TIMD4 TIPE1 TLCD4 TLE3 TLE6 TLL1 TLN2 TLR1 TLR4 TM4SF1 TM4SF18 TMCC3 TMEM14C TMEM163 TMEM176A TMEM176B TMEM178A TMEM178B TMEM200B TMEM204 TMEM237 TMEM273 TMEM79 TMEM88 TMTC2 TNFAIP6 TNFRSF10B TNFRSF10D TNFRSF1B TNFRSF21 TNFRSF4 TNFSF10 TNFSF14 TNN TNNT3 TNS4 TP63 TPD52L1 TPM1 TPM2 TPPP TPPP3 TPRG1 TPSAB1 TPSD1 TRANK1 TRARG1 TRIB2 TRIM14 TRIM22 TRIM29 TRIM45 TRIM67 TRIM7 TRIM8 TRPC4 TRPC6 TRPM6 TRPS1 TSHR TSPAN12 TSPAN13 TSPAN18 TSPAN7 TTYH1 TUBB6 TUBE1 TUFT1 UBE2E3 UBE2L6 UGCG UNC13C USP53 VAMP5 VASP VEGFC VENTX VIM VIP VSIR VWF WFDC1 WNT11 WSCD1 WSCD2 WWTR1 XAF1 XYLT1 ZBTB16 ZBTB7B ZBTB7C ZDHHC11 ZDHHC14 ZFAT ZG16B ZNF117 ZNF219 ZNF273 ZNF366 ZNF367 ZNF436 ZNF664

Column: FSB2-38-e70097-s001.xlsx-Sheet1-Unnamed_1
Genes (1255): A1BG AASS ABCB7 ABCC1 ABHD4 ABHD5 ACACA ACADM ACAT1 ACKR1 ACOX1 ACP5 ACSS2 ACSS3 ACTB ACTN1 ACTR2 ACTR3 ACVR1 ACVR1C ADAM12 ADAM17 ADAMTS15 ADCY7 ADH1B ADH1C ADHFE1 ADNP ADSS1 AFF3 AGAP4 AGT AHNAK AHR AIF1 AIMP1 AKAP1 AKAP13 AKAP9 AKR1B1 AKR1C1 AKR1C2 AKR1C3 ALAS1 ALCAM ALDH1A3 ALDH1L1 ALDH6A1 ALG14 ALOX5 ALPK3 AMN AMPD3 ANAPC16 ANAPC5 ANK2 ANKDD1A ANKHD1 ANKRD13C ANKRD28 ANKRD36 ANKRD36B ANO6 ANTXR2 ANXA5 ANXA7 ANXA8 AOX1 AP2B1 AP3M1 AP3S1 APBB2 APMAP APOB APPBP2 ARAP2 ARF1 ARF4 ARHGAP30 ARHGEF12 ARHGEF4 ARL17A ARL6IP6 ARMCX5 ARPC2 ARPC5 ASAH1 ASPG ASRGL1 ATF3 ATL2 ATOSA ATP11A ATP1B1 ATP2B1 ATP5F1B ATP6AP2 ATP6V1C1 ATPAF1 ATR AUH AUTS2 AVPI1 AZGP1 AZI2 B3GNT2 B4GALT5 B4GALT6 BAG3 BAG4 BBLN BCAP29 BCAT1 BCHE BCL2 BICD2 BKGD BLOC1S2 BMERB1 BMP2K BMPR1A BNIP1 BNIP3L BRINP3 BRWD1 BTF3 BTG2 BTG3 BTLA BUD13 C14orf180 C18orf21 C1QTNF5 C1S C1orf50 C2CD2 C3AR1 C5 C5AR1 C6orf89 CABLES1 CACYBP CALCRL CALD1 CALU CAMK1 CAMK2D CAMSAP1 CAPN3 CAPN7 CAPRIN1 CAPZB CARD9 CASP8AP2 CAST CBFA2T2 CCDC169-SOHLH2 CCDC50 CCDC59 CCDC71L CCL18 CCL2 CCL3 CCL8 CCN5 CCNB1IP1 CCND2 CCNG1 CCNYL1 CCR1 CCR5 CCT4 CD163 CD248 CD302 CD44 CD52 CD84 CD86 CD99 CDC50A CDC5L CDH19 CDKN1B CDKN1C CDKN2B CDKN2C CEP70 CEPT1 CFAP20 CFAP410 CFAP68 CFDP1 CFH CFL2 CHD2 CHI3L1 CHIA CHRDL1 CIART CISD3 CISH CKB CLDND1 CLEC2D CLEC7A CLIC6 CLIP4 CLK1 CLK2 CLN8 CLPB CLPTM1L CLPX CLU CMKLR1 CMPK1 CMTM3 CNOT6L COA5 COBLL1 COG5 COL11A1 COL12A1 COL16A1 COL5A2 COL6A1 COMMD8 COPS2 COQ5 COQ8A CORO1C COTL1 COX19 COX20 COX5B COX7C CPE CPEB1 CPM CPNE4 CPOX CPPED1 CPS1 CREBRF CRIPT CRLS1 CRTAP CRYBG3 CRYZL1 CSF1R CSF2RB CSH1 CSNK2A1 CSNK2A2 CST3 CT47A5 CTH CTSB CYB561A3 CYB5A CYBB CYSLTR1 DAB2 DAPK2 DAZ1 DAZ2 DBP DBT DCAF6 DCPH1 DCTN1 DCXR DDR2 DEFB127 DEFB4A DESI2 DGCR6L DHDDS DHRS9 DHTKD1 DLG5 DMAC1 DNAAF9 DNAJA3 DNAJC4 DOCK2 DOK5 DPF2 DPH5 DPY19L2 DPY19L4 DSC2 DSG2 EBF1 ECE1 ECHDC2 ECHDC3 ECHS1 ECI1 ECPAS ECSIT EDNRA EEA1 EEF1G EEIG2 EFHD2 EGFL6 EHBP1 EIF1 EIF1B EIF2A EIF2S3 EIF3E EIF3H EIF3K EIF3L EIF4A2 EIF4B EIF4E2 EIF4EBP1 EIF4EBP2 EIF5 ELF1 ELL2 ELP1 EMILIN2 EML5 EMP2 ENAH ENO1 ENOX1 EPB41L3 EPDR1 EPHB3 EPOR ERCC1 ESR1 ETFA EVI2A EXOC7 EXT1 EZH1 F2R FAABTP FADS3 FAM114A1 FAM120C FAM13A FAM153A FAM161A FAM162B FAM171A1 FAM177A1 FAM221A FAM47E-STBD1 FASN FASTKD2 FAT1 FBF1 FBLIM1 FCGR2A FCGR2B FCMR FERMT2 FEZ1 FGF10 FGF2 FGFRL1 FHOD3 FILIP1L FKBP14 FKBP5 FMO2 FN1 FNIP1 FOLR2 FOXN2 FOXP2 FOXS1 FRA10AC1 FREM1 FRMD4A FRMD4B FUZ FXR1 G6PC3 GAGE12C GAGE12D GAGE12F GAGE12H GAGE13 GAGE2A GAGE2B GAGE2D GALNT1 GALNT10 GALNT6 GALT GART GAS2L3 GASK1B GCC1 GCLM GDF15 GFPT1 GGA2 GGCT GGTA1 GGTLC2 GGTLC3 GHR GINS3 GJA1 GJC1 GKAP1 GLIPR1 GLIPR2 GLRX GLS GLUD2 GLUL GLYCTK GM2A GMCL1 GMCL2 GNAI1 GNE GNG2 GNPTAB GNS GOLGA8O GOLGA8Q GOLGB1 GPCPD1 GPD1L GPHN GPLD1 GPN3 GPNMB GPR137B GPR146 GPR155 GPRASP2 GPT2 GPX3 GRB2 GRK3 GRN GRPEL1 GSDMB GSPT2 GSTO1 GTF2H5 GTPBP1 GZF1 HADHA HADHB HCFC1 HCST HDAC9 HDDC3 HEBP1 HECA HEG1 HELLS HEMK1 HEXIM1 HEY2 HLA-DMB HLA-DPA1 HMGB2 HMGB4 HMGCS1 HMGXB4 HNRNPA1 HNRNPAB HNRNPC HNRNPDL HNRNPU HOXD11 HPD HPRT1 HSD11B1 HSD17B7 HSPA6 HSPB8 HTATIP2 HYAL1 HYPK ID2 ID4 IDS IER3 IFTAP IKZF5 IL10RA IL1RN IL4I1 ILF3 INF2 ING5 INHBB INTU IPO5 IPO7 IQGAP1 IQGAP2 IRAK1 IRAK2 IRF2BP2 IRS1 IRX2 ISOC1 ITGAE ITGAM ITGAV ITGAX ITGB2 ITGB3 ITGB5 ITIH5 ITPK1 ITPRIPL2 JMJD6 JPH4 JPT1 KANSL1L KARS1 KAT6A KATNBL1 KCND2 KCNJ8 KCTD10 KCTD14 KCTD21 KCTD6 KDM6A KGD4 KHDC1 KIAA0930 KIF2A KIF3B KIF5B KIR2DL4 KIZ KLF10 KLF15 KLF8 KLHDC1 KLHDC2 KLHL27 KLK9 KLRC3 KMT2A KMT5A KMT5B KPNA2 KRT76 LACTB LAD1 LAIR1 LAMB3 LAMP1 LAMP3 LASP1 LCP1 LDAF1 LDHD LETMD1 LGALS7B LGMN LHFPL2 LILRB1 LILRB2 LIN52 LIN7A LINS1 LIPA LMO7 LOXL1 LOXL2 LPGAT1 LPIN1 LRATD1 LRIG1 LRIG2 LRPPRC LRRC37B LRRFIP1 LRRN3 LSM4 LTBP1 LTBP2 LUM LVRN LY75 LYN LYPD1 LYPLA2 LYZ MACF1 MACROD1 MACROH2A1 MAF MAFB MAGEA9 MALSU1 MAMDC4 MAML1 MAMLD1 MANEA MAOA MAP1B MAP1LC3B MAP3K5 MAPK10 MAPT MARCKS MBP MBTPS2 MCCC1 MCM6 MED16 MEF2A MELK METTL1 MFAP5 MFSD1 MICALL2 MINDY2 MITF MKX MLLT10 MLPH MLX MMAA MMP24OS MMP7 MMUT MN1 MOCS1 MOCS2 MPC1 MPEG1 MPHOSPH8 MRC1 MRM3 MROH8 MRPS14 MRPS2 MRPS9 MS4A6A MS4A6E MSANTD3 MSH6 MSN MSR1 MSTO1 MTCH2 MTDH MTG1 MTHFD1 MTHFD2L MTO1 MTREX MVP MXRA5 MYCBP2 MYH10 MYO1D MYO5A MYOF MZT2A NAALAD2 NACA2 NACC2 NANOS1 NAPEPLD NASP NBPF10 NBPF14 NCF4 NCOA6 NDUFA10 NDUFA7 NDUFAF2 NDUFB5 NECAP1 NECTIN3 NEDD4L NEK1 NEK6 NFU1 NGLY1 NLRP3 NMD3 NMRK1 NMT2 NOL12 NOMO3 NPC2 NPPA NPR1 NPR3 NPY1R NQO1 NR3C1 NRAS NRXN3 NSA2 NSUN7 NT5C1B NT5DC1 NUAK1 OGFOD2 OGFRL1 OGT OLFM1 OMA1 OR1D5 OR51E1 OR5H15 ORMDL3 OSBPL1A OSTM1 OXNAD1 P2RX7 PABPN1 PAIP2 PALMD PAPOLA PARVA PBX2 PC PCCA PCCB PCDH18 PCK2 PCM1 PCYT2 PDE3A PDHB PDIA3 PDIA5 PDK1 PDK2 PDK4 PDLIM2 PDP1 PDP2 PDYN PEA15 PEDS1 PEMT PER2 PER3 PFKFB1 PGK1 PGM2L1 PGP PGRMC1 PGRMC2 PHB2 PHF10 PHF13 PHF3 PHIP PHKA2 PHLDA2 PHLPP1 PHYH PHYHD1 PICALM PIK3AP1 PIK3CG PIK3R2 PIP4K2A PIR PJA1 PKD1L2 PKN2 PKP2 PKP4 PLA2G12A PLA2G7 PLCXD1 PLD1 PLEKHA1 PLEKHG2 PLEKHO2 PLG PLGLB2 PLIN3 PLPP1 PLPP3 PLSCR4 PLXDC2 PLXNA1 PM20D2 PMM1 PNISR PNMA8A POMP PPARA PPCS PPIA PPM1A PPP1R14B PPP1R16A PPP1R3E PPP2R5A PPP3CC PPP6R3 PPT1 PRDX6 PREX1 PRH2 PRIMA1 PRRX1 PRTG PSAP PSIP1 PSMA4 PSMC2 PSMD1 PSMD11 PSMD14 PSMG2 PSPC1 PTAFR PTBP3 PTCD3 PTDSS1 PTEN PTGDR2 PTMA PTP4A1 PTP4A2 PTPN14 PTPRC PTPRE PTPRO PUM2 PWP2 PXDC1 PXDN PXMP2 PYCARD RAB18 RAB21 RAB2A RAB30 RAB31 RAB32 RAB40C RAB6B RAB7A RAB9A RABGGTA RABGGTB RAD21 RAD23B RAD50 RALGAPA1 RANBP9 RAP1GDS1 RAP2A RAP2B RASSF2 RBBP6 RBL2 RBM15 RBM25 RBM3 RBM33 RBMY1A1 RBPMS RCN1 RCN2 RCOR1 RCOR3 RDH10 REPS2 RFC1 RGL1 RGMA RGMB RGS1 RGS17 RGS3 RHOBTB3 RHOT1 RHOXF1 RIC1 RIF1 RING1 RNASE6 RNASET2 RND3 RNF125 RNF144A RNF144B RNF169 RNF217 RNFT1 RORB RPAIN RPL3 RPL35A RPL36A RPL6 RPN2 RPP25L RPS20 RPS23 RPS6KA1 RPS6KA3 RPUSD4 RRM2 RRM2B RSBN1 RSL1D1 RSL24D1 RTCA RTN2 RTN3 RUFY2 RWDD3 RXRA S100A7 SAMD4A SAMD5 SAMD8 SAMHD1 SAP130 SASH1 SATB1 SC5D SCAI SCAPER SCARB2 SCFD2 SCN4A SCN7A SCP2 SDHAF2 SEC24B SEC62 SEC63 SEMA3C SEMA4C SENP2 SERBP1 SETD7 SETDB1 SF3A1 SF3B3 SFRP4 SFT2D1 SFT2D2 SGO2 SH2D4A SH3GLB1 SH3KBP1 SHMT1 SHTN1 SIGLEC1 SIMC1 SIRT1 SIX4 SLAMF8 SLAMF9 SLBP SLC11A2 SLC15A3 SLC19A2 SLC19A3 SLC1A4 SLC20A1 SLC25A27 SLC25A36 SLC25A38 SLC25A6 SLC26A2 SLC27A2 SLC29A3 SLC30A1 SLC35B4 SLC35G1 SLC38A2 SLC38A6 SLC39A10 SLC41A2 SLC43A3 SLC4A4 SLC52A3 SLC5A3 SLC71A2 SLC7A1 SLC7A10 SLCO2B1 SLFN5 SLIT2 SLIT3 SMARCA1 SMCHD1 SMIM1 SMIM14 SMIM7 SNTG2 SNX15 SNX18 SNX29 SORT1 SOS1 SOS2 SOX6 SP1 SPATA31A6 SPATS2L SPG7 SPINDOC SPOCD1 SPPL2A SPRY2 SPTAN1 SPTBN1 SPX SREK1 SRP68 SRPX SRPX2 SRRM3 SRSF3 SRSF4 SRSF7 SSH1 SSU72 ST13 ST3GAL1 ST3GAL6 STAG2 STAMBP STAMBPL1 STARD13 STAT3 STC2 STING1 STK17B STK24 STK38L STMP1 STOX1 STS STX3 STX6 STXBP1 STXBP5 SUCLA2 SUCLG1 SUCLG2 SULT1A2 SULT1A4 SUMF1 SUMO3 SUZ12 SVIL SYBU SYK SYNC SYNGAP1 SYNPO SYT17 SYT9 TACC2 TADA1 TAF10 TAF13 TAF1D TAF7 TARS3 TAX1BP3 TBC1D16 TBC1D20 TBPL1 TC2N TCAIM TENM4 TERF2IP TEX2 TF TFDP2 TFEC TFRC TGDS TGFBRAP1 TGIF2-RAB5IF THAP3 THEMIS2 THYN1 TIA1 TIAM1 TIMM17A TIMM44 TJP2 TM2D3 TM9SF1 TM9SF3 TMCO6 TMED7-TICAM2 TMEM100 TMEM120A TMEM127 TMEM131L TMEM138 TMEM160 TMEM170A TMEM18 TMEM220 TMEM230 TMEM243 TMEM267 TMEM87B TMOD1 TMSB10 TNFAIP3 TNFRSF10A TNMD TNS1 TNS2 TOMM40L TOMM7 TOR1AIP1 TP53TG3B TPBG TPD52 TPM4 TRABD2A TRAM2 TREM2 TREX1 TRIM24 TRIM38 TRIM6 TRIM69 TRPM1 TSC22D1 TSC22D2 TSHZ2 TSLIG3A TSLP TSPY8 TST TTC14 TTC17 TTC3 TTLL7 TTYH3 TUBB2A TUBB2B TULP3 TVP23C TWIST2 TXLNG TXN TXNDC17 TXNDC5 TXNRD1 U2SURP UBE2F UBE2K UBE2QL1 UBE2W UBR3 UBR5 UGGT1 UGT1A10 UHMK1 UIMC1 UNC5D UPF3B UQCRB UQCRC2 URI1 USF3 USP13 USP30 USP4 UTP14C UXS1 VAMP8 VCAN VEGFA VEZT VIRMA VOPP1 VPS26A VPS35 VRK2 VSIG4 VSTM4 VWA8 WAPL WARS2 WDR19 WDR20 WDR59 WDR86 WIPI1 WNT2B XPOT YARS1 YIPF4 YIPF5 YPEL5 YWHAB YY1 ZBED8 ZBTB10 ZBTB22 ZBTB33 ZC3H14 ZC3H15 ZC3H6 ZC3H8 ZCCHC10 ZCCHC8 ZDHHC16 ZEB1 ZFAND1 ZFAND5 ZFHX3 ZMAT3 ZNF207 ZNF22 ZNF277 ZNF280D ZNF292 ZNF395 ZNF529 ZNF546 ZNF561 ZNF641 ZNF644 ZNF706 ZNF75D ZNF764 ZNF816 ZNF91 ZNHIT3 ZSCAN2 ZSCAN21 ZXDA ZYX

Column: FSB2-38-e70097-s001.xlsx-Sheet1-Unnamed_2
Genes (224): AACS ABCC3 ACACB ACSM5 ADA2 ADAP2 ADM ANG ANXA1 ARHGDIB ARHGEF26 ARL15 BACE2 BASP1 BICC1 BNIP3 BOK C1QA C1QB C1QC C1orf162 C6 CA3 CA4 CACNA2D1 CAPN6 CASQ2 CAV2 CCDC80 CCL19 CCN2 CCND1 CD14 CD209 CD300A CD53 CD59 CD74 CD9 CDH11 CEACAM1 CEP170B CERS6 CHST15 CHST3 CHSY1 CIDEA CITED2 CLDN11 CLIP3 CLMN COL6A6 COX14 CPA3 CPVL CPZ CS CSAD CSGALNACT1 CSTA CTHRC1 CTSC CTSH CTSS CYP4B1 DMRT2 DRC11 DSEL DTNA EGFR ELN ELOVL7 ENPEP EPB41L4B ETV6 F13A1 FAM184A FCER1G FCGBP FCGR1A FDFT1 FGFBP2 FHL2 FRZB FUCA1 FYB1 GDA GIPR GLB1 GPC1 GPC4 GREM1 GYG2 HADH HCK HLA-DPB1 HLA-DQA1 HLA-DRA HLA-DRB1 HLF HMOX1 HTRA1 IFI16 IGF1 IGFBP3 INMT IRF8 IRX3 JAM2 KCTD12 KRT5 LAPTM5 LARP6 LBP LEP LGALS12 LGR5 LONRF1 LOX LY86 LY96 MAGI1 MAOB MCOLN3 MESP1 MGP MID1 MKNK2 MORC4 MPST MS4A4A MS4A7 MYH11 NABP1 NAMPT NDN NIPSNAP3B NMNAT2 NOX4 NPL NRBP2 NRIP1 NRP2 ODC1 OSMR PALLD PDE10A PDE1B PDGFD PDLIM1 PFKFB3 PITPNC1 PLAC9 PLIN5 PLK2 PLN PPP1R1B PRELP PRKAR2B PROS1 PTGER3 PTGR1 PTPN3 PTPRF RAI2 RALGAPA2 RAMP3 RASL10B RASSF6 RET RETREG1 RHOQ RNASE4 RNF157 S100A4 SAMSN1 SCIN SCPEP1 SCRN2 SDSL SELP SFRP2 SH3RF3 SIK2 SLC18B1 SLC24A3 SLC6A6 SLC7A7 SMIM3 SMOC2 SNX7 SOX9 SPARC SPP1 SPSB1 SPTB SRGN ST6GALNAC3 STK17A STMN2 STXBP6 SULF1 SULF2 SVEP1 SYNPO2 TBX15 TIMP1 TM7SF2 TMEM132C TMEM14B TNC TNFRSF11B TP53I13 TPSB2 TSC22D3 TWIST1 TYRO3 TYROBP UCHL1 VCAM1 VGLL3 VMP1 YBX2 ZNF503
